Gene lists read by software from the paper's tables and supplementary files (Rummagene). Names were converted to human gene symbols, whatever the organism studied; row order is not kept.

Genes (28): SRPX2, ANXA2, CLASP2, GDAP1L1, CAST, GNG4, CTIF, DPF1, CALU, ASIC1, COPZ2, ARHGAP18, PODXL2, TRADD, TNFAIP8, ARVCF, NRXN1, PPIC, PDXP, ALG2, TNR, TAFA5, MCFD2, FSTL1, ELAVL4, ARHGAP33, FNDC3B, PPM1E
Column: fgene-13-898204.nxml--Gene
Caption: GPX8 expression in GBM (Figure 4A) and validated those genes using the CGGA dataset (**Table 1**)  Correlation analysis of GPX8 and related genes in primary GBM samples (n = 140) from the CGGA databaseLRRC4XRXN2ATAT1MAST1DPYDOLIG1CRMP1NCAM1TRIM67ANXA4IQGAP1CTTNBP2CLIC1ADD2CASP8ELAVL3SEC24DPHACTR3FAM114A1S100A11CADM2CAVIN1S100A10SHC1LTBP2SEZ6LCLIP3ARHGAP29TTBK1GNS

Genes (29): TRIM67, TTBK1, OLIG1, MAST1, FAM114A1, ARHGAP29, S100A10, NCAM1, CTTNBP2, S100A11, CRMP1, CLIC1, GNS, ADD2, PHACTR3, SEZ6L, ANXA4, SEC24D, SHC1, DPYD, ELAVL3, IQGAP1, CAVIN1, ATAT1, CASP8, CLIP3, LTBP2, LRRC4, CADM2
Column: fgene-13-898204.nxml--Gene_1

Paper: PMC9432423
